Source: Rummagene, which extracts columns of genes from supplementary tables. Genes are given as human symbols even where the study used another organism, and not in the table's order.

Genes (745): MFSD11 DRAM1 CFI LTBR PSD3 RYR3 KLK1 TRIM21 KCTD1 HSBP1L1 CDC42BPB LDLRAD3 TUBB1 CASTOR2 PRDM16 ALAD CCBE1 CD47 FSTL1 SHF ZP3 DYRK3 PLAC8 MAP2K6 KCNH8 ADGRG5 OLFM4 ZNF516 PAQR8 PGK1 NYNRIN PDE2A HK2 CACNA1H TAF9B PAMR1 MAP2 LGALSL CLEC1B DCHS1 CKB TMEM51 UNC5A HSPA12B GJB2 CROT ZAP70 LRIG1 ADGRA1 PARPBP FCGR3A UBASH3B MAPT YARS1 DNASE1L1 CYBB KCNMB4 HHLA2 NDFIP2 ITGAE SEC14L5 PLCL1 STX2 AFAP1 TRPM4 PSMA2 MICU1 OPTN BAG3 TBC1D16 DBP KCNIP3 FCER2 PRKCD DSE LDLRAD4 SORBS3 ENO1 PDIA3 CMBL TARS3 NOD1 CHP1 DNM1 POMT1 TLL2 IDO1 ADCY6 NDST3 ZBTB46 TSPYL2 LTBP1 DISC1 S1PR1 CD226 TIPE3 TSPAN33 SCN4B ZBTB7B DOC2A PYGM PEG10 CPNE5 PCYT1A DRAM2 TLE1 ZEB1 AFF3 PLIN2 ELANE NR1H3 ADPGK RAB27A ENKUR ICAM1 GPSM1 CMPK2 PLCB4 ASAH1 KIT CSGALNACT1 PBX1 CERS2 ZFP37 ARRDC5 IL7 CARD10 GP9 DHRS9 RBMS2 CXCL16 TCF7L2 ZNF853 GPC1 ZBTB4 SLC16A10 DOK2 MVP PDE9A MAPKAPK3 BCL2A1 FAM131B SNX10 RASSF4 MBOAT1 AIF1 SRL CDC25B COX7C ZNF37A JAZF1 SCARF1 IPO11 HMGCS1 XK ADGRG6 KLF17 GNS ALCAM CXCL12 TSKU LYSMD1 CXCL5 ZBP1 AQP9 AMD1 IGSF8 ADM MOCOS TIAM1 ZCWPW1 SCG5 ARHGAP5 SMARCD3 CIAO2A MAPK6 PXDN DENND2A TMBIM1 SUFU GPR141 LARP6 CD300LB HSD17B12 STEAP3 SLC15A3 CD276 VDAC1 EMID1 HES4 MT1E PRCP GNA15 MAFB ATP1A1 GPBAR1 ZNF605 CSF1R CDC42BPA KCNJ2 NUB1 SRXN1 BCOR ID3 ADAMDEC1 SLC12A7 SIDT1 TFEC TMEM230 MYLK ZCCHC14 BAZ1A PLEKHH1 GPR173 TAMM41 NHLRC1 ODAD1 PPARGC1B TIMP2 ATP1B1 DESI1 LIMS1 AGPAT5 FKBP15 ITGA5 LUC7L CDADC1 OSBPL6 MEX3B MAP4K2 PROM1 ID1 MPP1 ESYT3 IL17RC PRMT2 RGS18 TOM1L1 CPSF2 NIBAN3 P2RY6 PSMG2 TXNDC16 TTLL3 FXYD7 MYCN RIPOR3 GAREM1 SVIL NECAB2 CTSZ CLU CD83 MLLT11 SLC6A4 IL18R1 TLR8 BRINP1 CD86 SPTLC1 GCLM FAM117A ECE1 RRP1B CTSH SPART GZMA TBC1D9 TMEM150B CTSC EGLN3 TLE2 SH3BGRL TULP2 MRC2 MDK ACVRL1 FHL1 STAMBP SERPINE2 TRIM38 BCAR1 CFB ARHGEF9 CXCR4 PLEKHG2 URI1 TET1 TERT RABL3 BAK1 SDHAF2 AASS RAMP3 ADAMTS2 SDC4 CCDC86 PDE7B TRIM58 VTCN1 RORC RBM11 PITPNC1 GNG11 LACTB TRAFD1 NAV2 SLC34A3 RRAGD RHCG DMBT1 HSD3B7 ENDOD1 PF4 OLR1 LAMP2 EPHB1 STAB1 NOD2 SERP1 BLOC1S5 INSIG1 RGS17 STXBP1 IRF8 SLC16A1 PER3 FZD2 ISYNA1 ATP6AP2 PTPRS CTSS CREB3L1 CHPF LY86 NIBAN2 TM6SF2 DUSP22 FADS1 PAM CCL19 CPED1 NR4A1 RHBDD2 FGF11 WDSUB1 SOX4 GBP4 ADCY4 LAMA4 MAFF NAALADL1 TBC1D8B TTC28 CD300LG CXCL10 GMPR ASIP FNBP1L CHCHD10 TLR5 BTG3 GBP5 BPNT1 DHRS4 KANTR DRC10 COLGALT1 IRAG1 KLHL5 RUBCNL CD163L1 AK2 ADAM17 DAGLA DHRS7 SLC46A2 NFE2L3 SEMA3B C1QB MT2A MEGF8 NRP1 PNP C3AR1 PTPRO CRYBG3 HAVCR2 SYT4 SLC13A4 PWWP2B XYLT1 ERO1A LGR6 PROKR1 ACSL5 ITGB3 CCDC187 SP6 RIPK2 AEBP1 NUPR1 CISH TRIM47 ZUP1 JAM3 ACOT13 PTOV1 CPOX M6PR DBN1 TOMM40L MITF FAM171B ASGR2 AXL MIB2 SCML4 CYGB SHISA5 TOMM34 VGLL4 GLB1L3 RPS6KA2 GALNTL6 CNTN2 BMF SLC35G1 ZSCAN2 KCNK13 SELENOP EPB41L1 PTPRR IRS2 ZNRF1 MYOF ZBTB25 BLK SKAP2 C1S MTMR12 TICAM2 MTHFD2 UQCRB ENO3 ABI2 PTGIR NCAM2 TCF7 DLG3 CNDP2 SGPP1 IDH3A ADGRL1 ADRB3 NXN ABO ANKRD31 ADCY9 ZNF362 FAR2 SCAMP1 GP6 FRZB SALL2 CASP1 CLIC4 TIE1 KGD4 GGT1 S100A1 ACE IL1R1 IRAK4 PDIA4 RSAD2 BAZ2B CD7 NUDT11 NFKBIE STX11 GSR LY6G6C TNFRSF8 STK3 MAPK8IP3 EPSTI1 IL20RA CRLF2 FXYD3 RCOR3 CD72 SLC44A1 PARP10 LAMTOR2 LRRC25 CRLS1 TREML1 DSTN CDKN1A YWHAQ CABIN1 FAM111B TGM2 IL27 CYCS RHOBTB3 EPDR1 ZNF462 VASH1 BRSK2 LTC4S SOX13 CCR2 WARS1 LGALS9 ACP2 VSTM2L GIMAP2 CD180 NOXA1 MEIS1 MAPK11 SV2A SSBP4 GBP2 ZNF286A NMI SCIMP MAPK12 SLC2A6 GATA6 TSPAN15 IL10 GET1 PECAM1 LAMC2 PLXNB1 PREB SYTL3 HIGD1A BCL2L15 MPEG1 PLXNA3 PPBP MGST1 CCDC181 MSRB3 CDK14 CALD1 MAGED4B LYPLA1 SEPHS2 TRAF3IP2 DNAH14 BACH2 CD200 PCBP4 MUC15 LYSMD2 HMOX1 DTX1 C2 TRPC3 TGFB3 PRKCZ CHST1 CYFIP1 PILRA EFHB SRPK2 ALAS1 SH2D1B P2RY1 CADPS2 SGCE DNASE1 ETF1 TRPC1 MMP14 COL5A3 KCND1 CCR5 PER2 TNRC6C CXXC5 FHIP1B WNT5A ALDOC UPB1 SDHD BATF2 TCTN1 ABAT CA5B PSAP HK3 DERA OCIAD2 CALCOCO2 SELENOT ATP6V1A SPOCK2 C1QA RNF207 ENPP4 EBI3 FMNL3 SLC22A17 ATP1B3 PTK2 PLAGL2 OAT RAB7B DAB2 CPXM2 TBC1D8 C1QC TTYH3 ZNF672 SEMA3G HRH1 COL18A1 TLR2 PYCARD TNFSF9 NCKAP5L C1R TNS1 ZDHHC2 NLRC4 LMNB1 HR TNF CPZ MPV17L ZNF157 SBK1 BCL11B PALM3 NPHP4 ECHDC3 ATP6V1B2 FDFT1 INPP5E CFAP74 PBX4 ZFYVE28 DYNLT1 SYNPO2 EIF1B GJA10 DMD MFSD1 HRH2 CDH24 DBNDD1 DAAM1 TRIM14 CTTNBP2NL GATA3 MERTK FLOT2 LAP3 FXYD4 ZNF771 RET ITGB1 TMC1 EPS8 TRIB3 MINDY3 ARMCX4 RFESD ESPNL SSBP3 KCNQ4 SLAMF8 PARP3 PDLIM1 LAMP1 TMEM167A EFHC2 LPIN3 CLIC2 CPNE7 MAF NECTIN2 ANXA3 KIF1C GRIN3A NPHP1 AGMAT DCAF15 ASB2 NPC2 AKAP7 BFSP2 HDAC7 SPTSSA DLG4 MVB12B MME IGFN1 CENPV CFAP69 IRF5 CMAS SCP2 ARHGAP32 SLC45A3 JAG2 ERICH6B TNFSF13B EPHX1 KYNU RBM44 WHRN SAP25 IVD SMAD9 MSMO1 RGS20 L1CAM NCALD MCFD2 ZNF8 RNF19B LRRC32 PDE3A PRKRA GNB4 NUDT10 SYCP1 ABCA2 CPNE9 ITPRIPL1 TPM4 AIFM3 PIK3R3 GNG2 SASH1 ZNF84 CYTH3 ENAH
Column: pone.0239938.s002.xlsx-ModVsSev_wk10DE-genes
Caption: to uninfected cohorts to assess differential gene expression from a total of 14,525 genes (**S2 File**)  (XLSX)  Click here for additional data file

Genes (845): PLEKHF2 ASCL4 ZNF865 NLRC5 PRIM1 TRABD2B DDR2 ARSG HES4 MR1 SLC15A3 SNX10 TCP11L2 TBC1D9 MTURN MAPK6 OSCAR CYFIP1 CD1B CLIC5 PDK4 RBM23 SH3GL3 CD9 LMNB1 GOLPH3 CTNNA3 SNX33 ABCA3 IRAK2 PARP3 PTPRO TMBIM1 GAS2L1 KYAT3 DPP3 PDLIM1 C1R ZP3 IDH1 PDE3A TMCO4 NFYA CRYBG3 TXNL4B BATF2 SDC3 PPM1E SLC46A2 SLC12A7 FKBP4 SH3PXD2A CD27 CCDC181 WSCD1 OCIAD2 PLPBP CLEC1B ROR2 TTLL3 STXBP6 CFP PSME2 DCXR CR2 CRLS1 RAD51AP1 BDH2 HIP1R LPIN3 SRGAP2 ACER2 TRIM65 S1PR1 IMPACT RAB27B GPR15 POR SNX15 GLRX2 MT2A ZBP1 MYLIP TXNDC16 DOCK7 RNF14 IRF7 OAF ZPBP2 WDR35 DNASE1L1 F12 RFC5 SAMD4A CUX1 MAP7D1 CALD1 TMEM220 DRC10 CD86 TRIM23 HHEX RSAD2 MS4A2 PYCARD SOCS1 EHD4 MAG OAT ZNF227 CUEDC1 CTNND1 VSTM1 ATG7 MMP19 NPC2 OBSL1 RIPOR3 PELI2 PLXND1 TIGAR HPRT1 INTS13 ELOC GNAQ PARD3B LMNA TTYH3 ADGRG5 YPEL5 TRIM47 TMEM150B CDC42EP3 SQSTM1 COX5A LIMS1 MTMR12 IFI6 CCRL2 CCDC15 FKBP15 TMEM71 ZDHHC2 TMEM191C GPR34 ATP6V1A CMAS KIF1C CTSZ PNP ACE VDAC1 APOBEC3A RHCG RGS18 MLH1 TRIM25 ARHGAP21 CCDC86 INSIG1 PLOD3 UBE2G1 MITF PECAM1 ERO1A NPHP1 FAM20C STX18 CD180 FER FCGR3A ASAH1 WIPF3 MPP1 DUSP5 C1D ALDH4A1 PPP1CC SKAP2 FBXL3 IFFO1 C3AR1 DRAM1 GSR ETHE1 SP100 CNDP2 TRIM21 FZD2 ZNF469 STK17B HIGD1A YDJC TFEC TPP1 PIP4K2C AKAP7 CDKN1A P2RY10 ZEB2 FST ZFYVE21 DYSF MTFP1 MAFG EXD1 CPT1A LGMN SUSD1 PDXK CA2 PGAM1 NUPR1 GPR141 CCR2 HEXIM2 PCDH9 CISH ACKR2 CRTAC1 IFI35 CHP1 CTSB NAE1 ARGLU1 SPMAP2 SREBF1 MBOAT1 ZNF548 ARHGAP17 MYLK RYBP SYT4 ATP1B3 DOCK4 NKG7 H1-3 RIMBP3B ZNF177 TESK2 PRKCB TAPBPL AKR7A2 DMBT1 RIPK1 TAP1 FOXS1 SMTN ZAN CTTNBP2NL UBE2F NOTCH3 IL1R2 DPYD POLG2 TMEM184B ABAT SLC22A15 DSE ANXA3 MAD2L2 PAQR8 NFKB2 COX7C ALOX15 PDE7A BUB3 C1QB BCL2A1 ANKRD9 NFYC ZNF572 SASH1 ZNF672 SLC6A4 CAVIN3 ACP2 PREB MPEG1 SLC40A1 WARS1 SLC35A5 ZYX NAMPT DPAGT1 IL22RA2 SLC25A33 MUC19 HRH2 RAB7B CLIC4 TSPAN32 IL27 AK1 MOB1B RAD9B SCIMP CRLF2 RIPK2 ICAM1 BCL2L15 DHRS9 PARP14 DHRS4 CSF1 SV2B MSH2 PLCD3 ATP5IF1 ADARB1 GLB1L RNF10 LRRC28 CNKSR3 ADAT2 RBPMS2 LPCAT3 FCRLA RELT MGST1 ELMO2 MAP4K5 HSPH1 CCR5 NAGK FBXO7 SELENON TRAFD1 GGT5 GNAS OAS2 DAG1 DIXDC1 MIPOL1 GLRX5 ZRANB1 PSAP GPC3 LARGE1 GAB1 RTP4 DCBLD1 WFDC3 SHTN1 AMN1 GAPT TRAPPC6B CIRBP BHLHE41 MCFD2 UBE2V2 CADPS2 CDC42BPB STAT1 GBP5 ADRB3 AFF1 POU6F1 TXK STAC2 PISD FZD4 PALM2AKAP2 TICAM2 SELENOP JAKMIP3 RNF144A PLAC8 COMT DNASE1 RASSF6 SLAMF8 LYPD8 IL12B CCDC187 ATP6V1B2 BAZ1A PTPRN2 AGBL3 ATF3 GATA6 KREMEN2 STOML1 SRL EPSTI1 MS4A8 GPHN PARP10 PEPD ANKRD33 CXCL16 TBC1D8 PCYT1A AGMAT AXL COL26A1 TCF7L2 ZNF311 MSL3 OPTN TRIM14 ATP8B4 CTSS MINDY3 PPARGC1B CLIC2 DERA FAIM CFAP126 CXCL10 GPER1 ASCL2 LAMP1 COL5A3 PPP5C UST IFI44L SPTSSA SPOCK2 TNFAIP3 FAM8A1 ECM1 GCKR CHST15 STK3 TIMP2 CHCHD10 LGALS3BP ABO FAM20A RASSF4 UPB1 GRAP2 TSPAN33 TSTD3P TEP1 AP1M2 SPRED1 STEAP3 CKB APOM PSRC1 CDHR5 FXYD3 MYCN MSH6 GOLGA7B SLC15A1 HMOX1 LPAR5 IL5RA BFSP2 BTBD8 CD83 ZNF710 TLNRD1 APRT SLC7A11 ACSL4 PTGS2 FTH1 RRAS TBC1D8B LIN52 STARD5 TMEM106B ABHD5 F13A1 FRMD6 LACTB GET1 PPP1R9A CACNA2D1 SLC16A1 TPST2 APPL2 DENND2A LTBR OMG ECE1 MAP4K3 DRAM2 AQP9 SEC23A RAB13 IER5L PROCR DAB2 ACSS2 SPART H2BC5 MROH5 ATP11A MTHFD2 CPED1 BLM FOXO4 KREMEN1 NOL3 MYOF NAIP PWWP2B MARVELD1 ACVRL1 CRYL1 PHETA2 ACER3 CFAP69 COLGALT1 LAMA5 NFKBIE GNS KEAP1 AKAP1 CSTF3 URI1 MAP2K3 RRBP1 DYRK3 AHCY MEI1 CDH10 TCTN1 PLCB3 MVP GPBAR1 FLOT2 EGLN3 TMC1 GPR183 VCL GLRX SYNJ2BP ABTB2 C2 CYBB ENDOD1 CALCOCO2 GBP4 RABGAP1L GNA15 IL7 TCN2 SCPEP1 ABHD1 GSTM3 SRPK3 LDLRAD3 BAG3 BIN1 DLL1 CRACDL EMILIN2 TMEM51 JAM3 GPR174 ASGR2 TNFSF13B ARPIN NACC2 TBC1D12 PSMF1 ARPC5L HACD2 KCNN4 CTSC CPNE5 GPR4 CD14 KLHDC2 NLRC4 FAM111B APH1B FBP1 ATOX1 KIAA0930 HSD17B12 HRH1 ADCY9 SDHAF2 APLP2 LRRC25 BPNT1 LRRC57 PLVAP ZNF585A RNF44 NPEPPS GCLM CFB ITGAE GNB4 ZNF618 ISG15 TLR5 LGALS9 ADORA2B MERTK ARHGAP32 ARL5C CNR2 CDADC1 COX7A1 SLC35E4 DAAM1 SESN1 IFI27 TMEM135 CLTB MT-ND6 CMKLR1 NMI SULF2 ADPGK CSF1R CA5B GNG2 SPHK1 CNTLN YARS1 RCC2 PTPRB MYO9A ZBED1 RAB37 UNC5A ERO1B PILRA FADS3 ACSF3 MAP3K20 DLC1 RNASEH2A RGS14 GRAMD1C P2RY12 RMDN1 ADM CXXC5 M6PR KCTD19 HIP1 CCDC28A SPDEF STAMBPL1 IL10 CTSH HSF4 SRSF5 FERMT3 RAB44 KCTD18 ARRDC4 RBPMS MAPKAPK3 FAM76B RBCK1 RBM3 HPGD GBP2 WWC2 SEMA7A NECTIN2 ADAM17 METTL17 GK5 SHISA5 NFE2L3 AIF1 SDR42E1 SCARF1 ACSL6 SLC6A2 TRIB2 VAT1L PADI4 CAPRIN2 MMP14 MAFB POLR1D NOD2 NPHP3 AMPD3 RGS10 FES NUP155 LAMTOR2 ALAS1 SLC2A6 CD300LB RGN RAP1GAP P2RX1 CDCA7 MSRB3 RNF115 IGSF8 MX2 AGL MAP2 MOV10 MFSD2B ADD3 PARVB MICU1 HHLA2 BAK1 LRRK1 SLC66A1 FOXJ2 CCNJL ZFYVE9 ADAMTS2 NEDD4L ALDH1A1 ITSN1 NR1H3 TIPE3 KYNU BTG3 PRCP PIP4K2A GLMN CD300LF MAPRE2 OPHN1 MCOLN2 NRN1 CROT NOD1 SSPN FADS1 FAR2 UBE2O LRRC36 KIF1B MPV17L IL17RC NCAPH RSU1 FTL IVD ATP1A1 IMMP1L CARS1 SUV39H1 ZC3H12C SH2D1B SMPD3 PKLR CMPK2 SIGLEC1 RUBCNL PLOD1 ZCCHC14 DOK2 GJB2 ENO3 ZBTB24 RIGI GJA10 CLIP1 ATF6 IQSEC2 EPHX2 CELF5 KLHL22 ID1 CRAT LGALS12 STX2 TCAIM LAP3 EXOC3L2 TSPYL2 CFI ALDOC CCSER1 TPI1 PAM MACROH2A1 ACSL5 SLAMF6 REEP2 UGCG CBR3 NRG1 ARSA RPS6KA2 ZBED5 DISC1 PRCC SCAMP1 TCF4 ANAPC4 TNS3 BCL2L1 KIF5C SPATA6L SPATA24 NLRP1 DYNLL1 RNF19B CPA3 P2RY6 STOM ACTB MOCOS ARHGAP5 SLC25A17 TMEM106A CHCHD5 GPR146 LYSMD1 CORO1B CMBL MDH1B CDH13 ARHGEF12 IFI44 UBA7 HK3 P2RY1 SVIL NFIX CALHM2 NT5C3B ERICH6B ZNF140 DTX1 NCSTN TNFSF9 GATM SCFD2 ARMC12 KSR1 CALHM6 IMPDH1 STXBP1 JUN NME8 SORBS3 NUB1 RILPL2 CLASP1
Column: pone.0239938.s001.xlsx-InfvsCont_wk4DE-genes
Caption: uninfected cattle at 0 wpi, 4 wpi, and 10 wpi, respectively (Fig 2B–2D and **S1 File**)  (XLSX)  Click here for additional data file

Genes (132): CHN2 PLCD3 TGM3 SKAP2 STX2 CYP51A1 SH3GLB1 CXCL10 OPTN MPEG1 SIGLEC1 PPM1E TXNDC16 FKBP15 AASS MOCOS TMC1 RAB39A STOM TICAM2 ANXA3 IL17RC ARPIN SYT4 ATP1A1 EHD4 STXBP6 PSAP ERO1A CLIP1 C3AR1 PPP1R9A PILRA ZC3H12C TRPC3 TBC1D8 TFEC SASH1 PTPRO MYOF ATP6V1B2 SH2D1B TLR5 ZNF414 MX2 ZNF697 GJA10 SERPINE1 FXYD7 RASSF4 MAFB MAP2 EFNB1 MMP14 ABAT XDH LGALS8 QKI ASAH1 NLRC4 CKB CCR2 CFI GNB4 LDLRAD3 CRYBG3 NAMPT HK3 MSRB3 TMEM51 PPARGC1B C1R NRP1 ARHGAP32 CYFIP1 SLC46A2 HMGCS1 PTGS2 TMTC4 ASPRV1 HK2 APLP2 FRMD4B NUPR1 NFE2L3 TSPAN33 PCYT1A H2BC5 C2 P2RY6 ADAP2 FDFT1 RAB7B DOCK7 CALU AGMAT PLXND1 ADGRG6 CTTNBP2NL ACVRL1 DIRAS3 PLPPR1 TBC1D9 ENO3 VASH1 CD27 CD1E SNX10 ACP2 TPM1 CDADC1 TXNL4B CYBB HACD2 PECAM1 UBE2G1 GRAMD1C HES4 IDH1 CD300LB STEAP3 GLT1D1 TNFSF9 SPMAP2 LAP3 FAR2 CD86 SCIMP CLIC4 P2RY1 WWC2 JAKMIP3
Column: pone.0239938.s001.xlsx-InfvsCont_wk10DE-genes
Caption: uninfected cattle at 0 wpi, 4 wpi, and 10 wpi, respectively (Fig 2B–2D and **S1 File**)  (XLSX)  Click here for additional data file

Paper: PMC7652326 (part 3 of 3)
